Paper: PMC9200284
Source: Rummagene, which extracts columns of genes from supplementary tables. Genes are given as human symbols even where the study used another organism, and not in the table's order.

Column: fphar-13-908882.nxml--Gene
Caption: crucial role in tumorigenesis, which is an epigenetic hallmark of various types of cancer. **Table 1**  Promoter hypermethylated genes in cancersSeptin9Immunohistochemistry (indirect)RUNX3SHOX2APCBRCA1CDH13
Genes (5): APC, BRCA1, CDH13, RUNX3, SHOX2
